Paper: PMC8010945
Source: Rummagene, which extracts columns of genes from supplementary tables. Genes are given as human symbols even where the study used another organism, and not in the table's order.

Column: 12929_2021_718_MOESM3_ESM.docx-0-HIV_HCV-b_versus_HIV-mono
Caption: but only six SDE genes were found (Fig. 2a, full description in Additional file **3**)  Additional file 3: Table S3. Summary of significant differentially expressed genes (FC ≥1.5; FDR ≤0.05) in peripheral blood mononuclear cells: A) HIV/HCV-b versus HIV-mono. B) HIV/HCV-coinfected at week 24 (HIV/HCV-f) after SVR versus at baseline (HIV/HCV-b). C) HIV/HCV-f versus HIV-mono
Genes (6): FKBP15, DDIT3, TLR5, IL23A, CALR, STXBP1

Column: 12929_2021_718_MOESM3_ESM.docx-0-HIV_HCV-f_versus_HIV_HCV-b
Genes (57): PDCD6IP, FAT2, NFKBID, CDKN1A, HSPA5, KLF10, NR1H2, CSRNP1, EPX, AMIGO3, NCR3, ACAN, IFI44, SPON2, SIGLEC5, IL7, CXCL2, CCDC85B, ITGB7, ARFGEF1, RELB, TREML4, RAB26, TP73, EPB41L5, RHOH, MS4A1, IFITM1, MRTFA, THBS3, IFI44L, LHX4, PDIA3, CDK19, ADAMTS13, SIK2, BID, SP3, IGSF9, RXRA, ATP5F1B, PRKAG1, PELI1, PMAIP1, HLA-A, NFKB2, ADH5, NANS, BABAM2, RPSA, IL6ST, RXFP2, ARR3, GDF5, PHLDA3, PRRC2C, KLF6

Column: 12929_2021_718_MOESM3_ESM.docx-0-HIV_HCV-f_versus_HIV-mono
Genes (44): PPP1R15A, LHX4, TRIP10, THBS4, IL23A, NPM1, HSPA5, THRA, FKBP15, ICA1L, MRTFA, CDC42, RPS6KA2, DDIT3, PIK3R2, STAT3, CDH12, YWHAZ, ITPR3, OBSCN, ITGA6, IFT74, VPS4A, AMIGO3, CALR, SLC1A2, IL24, CENPV, NECAP2, IL16, NFE2L2, PRDX3, NFKBIA, KLF6, APOA2, IRF6, PRRC2C, CASP6, JUN, PI4KB, STXBP1, ITGB7, MRAP, CBL
